Paper: PMC9768007
Source: Rummagene, which extracts columns of genes from supplementary tables. Genes are given as human symbols even where the study used another organism, and not in the table's order.

Column: 12032_2022_1869_MOESM1_ESM.csv--Gene_name
Caption: Supplementary file1 (CSV 32 kb) The summary of 15 up-regulated and 405 down-regulated DEGs
Genes (404): AAK1, ABAT, ACAA2, ACAN, ACKR1, ACSL1, ACTA2, ACTG2, ADAM22, ADAMTS1, ADAMTS9, ADGRF5, ADGRL4, ADH1B, ADM, ADRA2A, AEBP1, AGT, AKR1C1, AKR1C2, ALDH1A2, ALDOC, AMIGO2, ANGPT1, ANGPTL7, ANKRD6, ANP32E, AOC3, APOA1, APOLD1, ARFGAP3, ASPN, ATF3, ATP1A2, ATXN7, BAALC, BAG3, BEX1, BHLHE40, BMP5, BNIP3, BTG1, C1orf115, C5AR1, CA2, CALCA, CALD1, CASQ2, CAV1, CCL14, CCL19, CCL2, CCN1, CCND1, CCNL1, CD200, CD24, CD34, CD44, CD55, CD69, CD93, CDH1, CDH19, CDH6, CEBPB, CERS6, CFH, CH25H, CHGA, CHI3L1, CHRDL1, CLDN10, CLDN5, CLIC3, CNN1, COL14A1, COL2A1, COL4A2, COL4A3, COL9A3, CREM, CRISPLD2, CRYAB, CSGALNACT2, CSPG5, CSRP2, CTNNA2, CX3CL1, CXCL12, CXCL2, CXCL8, CXCR4, CYFIP2, CYP26B1, CYTIP, DAAM2, DCN, DDIT4, DDX3Y, DEGS1, DEPP1, DES, DKK2, DLC1, DNAJC6, DNM1, DPT, DUSP2, DUSP5, DYNC1I1, EDN1, EFHD1, EGR1, EGR2, EHD3, EIF1B, EIF5A, ELAVL4, EPS8, ERG, ESR1, ETS2, FABP4, FABP7, FAIM2, FBLN1, FBXO2, FEZ1, FGF1, FGF13, FGFR1, FHL5, FHOD3, FILIP1L, FLT1, FMO2, FOS, FOSB, FOSL1, FOSL2, FRY, FRYL, FZD2, G0S2, GABARAPL1, GABBR2, GADD45B, GBP2, GCH1, GEM, GFAP, GJA4, GLA, GLRX, GMDS, GPC5, GPM6A, GPM6B, GPR183, GPRC5A, GPRC5B, GPX3, GRIA2, GRP, GULP1, H2AC18, HAS1, HBA1, HBB, HBEGF, HBG1, HILPDA, HOMER1, HS3ST2, HSPA1A, HSPB8, ICAM1, ICAM2, ID2, ID4, IDS, IER3, IFI16, IFI44, IFI44L, IGF2, IGFBP3, IGFBP7, IGH, IGK, IL1R1, IL1R2, IL1RN, IL6, INHBA, IRS2, ITGA6, ITGB5, ITPR1, JCHAIN, JUN, KCNAB1, KIF5C, KLF10, KLF6, LAMA2, LDB3, LIMCH1, LMCD1, LMO4, LMOD1, LPL, LPP, LRRC32, LRRFIP1, LUM, LY96, LYZ, MAB21L2, MAFF, MAOA, MAPT, MAT2A, MATN4, MBP, MCAM, MCTP1, MECOM, MMRN2, MT1E, MT1F, MT1G, MT1H, MT1HL1, MT1M, MT1X, MT2A, MT3, MTHFD2, MXRA5, MYH11, MYL9, MYLK, NAMPT, NDRG2, NDRG4, NEDD4, NEFH, NEFL, NEFM, NES, NFASC, NFATC1, NFIB, NFIL3, NFKBIA, NIBAN1, NR3C1, NR4A1, NR4A2, NR4A3, NRGN, NRN1, OLFM1, P2RY14, PALLD, PALM2AKAP2, PAPSS2, PCDH9, PCP4, PDE4B, PDGFRA, PDLIM1, PDZRN4, PECAM1, PFKFB3, PHLDA1, PHLDA2, PID1, PLA1A, PLAT, PLAUR, PLEKHB1, PLN, PLP1, PLS3, PMP2, PNP, PPBP, PPP1CB, PPP1R15A, PPP1R16B, PRELP, PRKCB, PRSS23, PRUNE2, PTGDR, PTGS2, PTPRB, RAB27A, RAB31, RAMP3, RASL12, RBP4, RBPMS, RCAN2, REL, RERGL, RFTN1, RGCC, RGS1, RGS16, RGS2, RGS3, RGS4, RGS5, RHOBTB3, RIMS3, RNASE4, RND1, RPS4Y1, RRAD, RTN1, RUNX1T1, S100A12, S100A4, S100A8, S100A9, S100B, S1PR1, SAMSN1, SAP30, SASH1, SCG2, SCRG1, SELE, SEMA3G, SERPINA3, SERPINI1, SET, SGCE, SH3BGR, SIK1, SLAMF7, SLC12A1, SLC12A5, SLC13A4, SLC2A14, SLC2A3, SLC5A3, SLC6A1, SLC7A11, SLCO4A1, SNAP25, SOCS2, SORBS2, SOX17, SOX9, SPOCK1, SPRY1, SRPX, SSPN, ST3GAL2, STC1, STMN2, STOM, SUSD5, SYNGR3, SYT1, TAC1, TAGLN, TAGLN3, TARP, TCEAL2, TCF4, TENT5A, TFPI, THBD, THBS1, THBS4, THOC2, TIE1, TM4SF1, TMEM176B, TMEM47, TNC, TNFAIP3, TNN, TNNC1, TPM2, TPST1, TPST2, TRIB1, TSPAN8, TTYH1, TUBA1A, TUBB2A, VSNL1, VWF, YWHAE, ZFAND5, ZFP36, ZNF331
